Paper: PMC12648952 (part 2 of 2)
Source: Rummagene, which extracts columns of genes from supplementary tables. Genes are given as human symbols even where the study used another organism, and not in the table's order.

Column: 12915_2025_2452_MOESM4_ESM.xlsx-S4f-Pairwise_analyses-Unnamed_12
Genes (545): RPS4X, GP1BB, CD83, RPL29, ANAPC11, ANGPTL5, ANXA4, DUSP1, FCRL2, IRX1, NOP10, NUPR2, UBA52, EDIL3, FRMPD1, ADAM23, RPL10A, SOD1, GLIPR1, CALU, LYG2, DDIT4, PSMB7, CAPG, CTH, KLF2, NCOA7, CRYAB, RPL3, FADS2, BSG, RPL34, ATP6V0B, GPR18, MKNK1, GFI1, BCL2L14, NUGGC, PSMA2, UBE2T, PSMA3, TXNDC5, RPS16, PRSS35, ERVW-1, HLA-DQB1, GSPT1, RPS5, PSMA8, ESYT1, COX8A, TALDO1, AP1S2, TUBB4A, CRIP1, RFC4, PLIN2, RAB11FIP1, ALYREF, CCT3, C5AR1, HLA-DPB1, AQP1, PRIM2, CD74, GPX2, CCNL1, RPS27L, CDHR1, CYBRD1, S100A4, RPL7L1, UBXN8, CCK, ARL6IP1, BANF1, KRT18, BTG1, ZFAND2B, MCPH1, PDCL3, ELOF1, RNF114, PARP12, HLA-DPA1, HABP4, KIAA1143, MAN2B1, STMN1, CCL7, NDUFB4, NKIRAS2, SUMO3, SPTBN1, HHEX, SWAP70, HEBP2, NDUFA6, CD79A, RPS15, BID, RRM1, CD2, FKBP5, B2M, GRAP2, UQCRFS1, ADD1, TYR, HBB, TEKT4, BLVRB, NDUFA2, PSMB6, HSPH1, TMOD4, PA2G4, UCP2, EIF4E2, CHAF1B, RANBP1, DNASE2, HPD, ANXA5, EVI2A, SLC25A22, MRC2, COXFA4, GAMT, CD99L2, CENPE, SOX9, LGALS9C, SERPINB1, ADGRE5, XBP1, FUOM, SHMT2, PRIM1, EIF1B, IRF2BP2, CREG1, CD200, OSCP1, TAGAP, NME2, CCR9, FTH1, EPDR1, RPS2, RPSA, MAT2A, DDX5, KDELR2, EEF1D, ITM2C, IL6R, LGALS9, EBNA1BP2, GPT2, VDAC2, TRIM29, NAGA, PDE4B, C1QA, CROCC, MICAL1, CDKN1B, EIF2S2, U2AF1, DTX3, GFI1B, SEC11A, ITK, FGL2, FAU, RTP3, MDH1, SLC25A5, PSAP, NUSAP1, TMBIM6, SUMO4, SNRPB2, CLEC4M, LGALS3, RPL27A, RHCG, TFAM, SNCG, MRTO4, PRMT1, FLOT2, GABARAP, TMEM26, PSMB3, PPIB, SPDL1, FECH, SRSF2, SH3BGRL, ETF1, MRPL16, NUDT1, DDT, RPL38, PSMB9, DTNBP1, UBE2V1, CAT, SCN2B, CHST12, MPST, PHPT1, CD9, RABEPK, COPZ1, RGS1, TRIM25, RPL7A, ANAPC16, WNK1, DRAM1, ATP6V0C, ACP5, IRF4, GM2A, SSU72, CRYGB, PTGES3, MCL1, FOSL2, IL20RA, JUNB, RPLP2, DES, TP53INP1, RNF151, RPL5, SHTN1, RRM2, NOP58, SHISA4, ATRX, ATP5MC2, RPL39, SKAP2, LITAF, LGALS1, URGCP, THY1, OLFM4, TINCR, IFI30, PARP10, FYB1, STIP1, GAPDHS, ENO1, PDIA3, COX6B1, CTSA, PLEK, CLEC17A, CMTM7, TUBA4A, ATP6V1A, FIBCD1, CCT2, APH1A, CDA, RBM8A, NUPR1, SYAP1, DUT, GRAP, TTC31, CTSC, CD274, LMNB2, DUSP2, TMED3, PHB1, UBC, ALDH2, CORO1A, PKM, REL, FCRLB, CRIP2, CCT5, HSPA1L, CCL4, NFKBIA, LYZ, CCT4, WLS, BDH2, PLEC, HSPA4, DNAJB1, SACS, FCRL5, ARPC1B, DDIT4L, CALR, ENDOD1, CNOT9, JUN, RAD51, MUC17, UBB, AHSA1, RPL14, RPS21, NFYB, PPP1R15A, IFITM3, TXNIP, PCBD2, PLAAT4, MTHFD2, TUBA1C, MDH2, CCDC86, TYMP, DDOST, SLC15A2, RAC2, NECTIN3, SELENOS, TUBA1A, HSP90B1, GPR4, CXCR4, FCGR2B, MLKL, IRAK3, PGM2, TNIP2, SAMD9L, CA2, GRWD1, CSTB, CCNG1, PABPC1, RNF223, ALDH9A1, FABP3, KCNA3, BTF3, CCL19, HSD17B6, RBM4, MSRA, NME3, CCL25, PSMB8, PEBP1, SELENOP, GSDME, ZNF830, ZC3H12A, PSEN2, EIF3E, SUMO1, CCL24, NUTF2, NR4A3, NAAA, ATAD2, COX5B, MR1, MAG, TUBB3, ALAS1, HSPA8, RPL19, CD40, ITGA4, PRDX6, HMGB2, NFIX, PSMD4, RPL32, RPL30, LMAN1, NXPE3, MGST1, FTSJ3, LGALS3BP, NUCLEOLIN, SGK1, CST3, TMEM35A, BCL2L1, CAPN1, GSTP1, EIF4A2, FKBP11, VAMP8, RSAD2, SEM1, IQGAP3, NCOA4, RPL22L1, S100A1, GTF2A2, NR4A1, GIMAP7, H1-0, TIMD4, EPB41, HCLS1, RPL37, RPL10, DCTN6, LCP1, SULT1A1, FOS, SLC16A3, GIMAP4, PGBD4, ARL5B, BRI3, SMIM11, RPL26, BRDT, C1QL2, HBE1, IER2, EMP2, APOE, ITGB2, PYCARD, RAB44, CSF1R, ERN1, KLF3, CENPQ, CBR1, KIF20B, RPLP0, RPS13, CENPK, TRIM4, CNBP, SPACA4, NSA2, PPAN-P2RY11, CDH1, NPC2, MESD, FLNB, PPT1, SQSTM1, ZFP36L1, ADA, PCBP2, GINS2, DKC1, GADD45G, ICAM3, CCR7, ADSS2, ASAH1, PCNA, PDHA1, TPI1, ACTR2, YWHAZ, PRDX5, PMP22, HSP90AA1, SSR3, SF3B1, RIDA, CTSS, MKNK2, QPCT, TKT, KCTD12, CYB5R3, ARHGAP19, TNFRSF9, KLF4, FARSA, PDIA6, PTER, MEN1, C11orf98, SSR4, KNSTRN, RPL36, DHX40, PPIA, GSN, PPP1R10, COXFA4L3, ENDOU, CRTAM, OAT, RAP1B, FKBP4, POLH, MTX2, SPTAN1, ACSS2, GGACT, BCL6, TMSB4X, BCCIP, SDC4, DNASE1L3, CST7, CIRBP, RPS3, RXRA, LUC7L3, NRXN1, SDHAF2, DUSP5, HBZ, DNAJA1, LSM8, RPS28, MANBAL, TSPAN8, FH, CALM3, VCX3B, PTGR1, PPIL1, CSRP2, COX4I1, EGR1, GRN, SPCS3, TK1, ATP1A1, RAB5C, NARS1, PLAC8L1, SMARCD1, H2AX

Column: 12915_2025_2452_MOESM10_ESM.xlsx-Feuil3-Table_S7_Distribution_of_multigenic_family_members_responding_to_VHSV_accross_L1_L2_and_L3_lists
Genes (257): RAPGEFL1, ASTE1, DNAJC3, BATF3, NAMPT, PARP11, SIGLEC1, NLRC3, IL12B, TNFAIP2, ARID5A, ERMAP, MARCKSL1, ADAM22, MAG, PYCARD, TRIM47, RNF213, ATG4D, HAMP, BTN2A1, LSR, EHD1, HSPA8, DUSP16, MANF, ATG3, CXCR1, MYH1, CYP26A1, CD83, TOX, TXN, RGS1, CH25H, C1QL2, ZNF79, TRAF2, FBXO7, IFI44, AHRR, CD274, FFAR2, NFKBIA, ITGB8, UGP2, RIN2, PDLIM5, SOCS1, PARP9, DHX58, FFAR3, IFIH1, DEPDC7, BCL3, SMCR8, CCL14, CNN1, TNFSF13B, ATP7B, VCAM1, VEGFA, IL12A, CD209, MACF1, EGR2, IL1B, PRRG4, CALCOCO2, HAPLN3, TNIP2, ANKRD33B, TTN, CLEC4M, CD276, NECTIN2, TNIP1, TRPM3, MPV17L, PARP14, MX1, NYNRIN, PARP10, IRF3, PHGDH, SPP2, CLEC17A, RIPK2, CXCL2, PARP3, USP2, DTX3L, CHCHD4, PLEKHF1, LGALS3BP, ANKFN1, HERC3, LGALS9, IL11, HBZ, GRB10, GIMAP4, SMARCA4, MMP14, EIF2AK2, URGCP, SERTAD2, PTGS2, NDUFAF5, IL6ST, CASP8, TNS4, SAT1, WT1, INPPL1, TLR7, RNF19B, COX7A2, SUSD6, P2RY14, JUN, GBP1, PLAUR, SACS, GPR146, ATF3, NOXO1, PARP16, IGFALS, TRIM39, CD22, TNF, ETV4, GFI1, SARS1, RAB11FIP3, CYTIP, IFNA13, NMI, IL20RA, CCDC40, UGT2A1, SIGLEC5, AFF3, CHRDL2, NET1, SLC24A3, SERPINE1, XAF1, UBB, CLEC4E, FOSL2, PARP12, IRF5, TAPBPL, ZNF180, SOCS3, CARS1, CHST11, F3, TNFRSF1B, LITAF, NFKBID, PRDM1, RBM12B, C5AR1, CCR9, PROX1, P2RY8, IL21R, IFI27, ZBTB16, NEURL3, N4BP1, DRAM1, ZUP1, NUDT15, ITGB3, KRT18, FASLG, BHLHE40, TRIM35, APOL3, FBXO39, APEX1, SDC2, CCL24, PLA2G12A, TASL, C3, TNFRSF6B, HHLA2, TNFRSF9, DUSP5, GIMAP7, PEG10, CD200, STAT1, CXCL6, ACACA, USP18, KIT, BACH1, NINJ1, ART5, MYBPC1, EHMT1, HSP90AA1, INHBB, MTHFD2, CISH, CD40, SETMAR, IL4I1, RNF135, MACC1, RSAD2, RTP3, MIDN, TGM2, PGBD4, NCOA7, C4B, ARHGEF38, SAMD9, IL10RB, CSF2RB, PRF1, COPB2, COL24A1, ARHGAP6, COL28A1, IL6, MIER1, SAA1, TNFSF14, IFI44L, IFIT5, ZC3H12A, SPAM1, RTL1, MEFV, OGFR, TMPRSS6, PIM1, PARP4, ANXA2, SLC2A1, ADORA2A, CCL3L1, DUSP1, LECT2, HERC5, RGS5, RYR2, PARP15, DDIT4L

Column: 12915_2025_2452_MOESM12_ESM.xlsx-Fig6a_VHSV_vs_Ctrl-Unnamed_13
Genes (666): CRACDL, TYMP, TMEM205, AQP1, CYTIP, LYZ, RPL19, CREG1, DCK, NCOA4, GRAP2, CLEC10A, CLEC4E, BID, COX7B, HSPE1, PAX5, HBB, RAB44, PFKFB4, TRIM16, PDE4B, RPL32, NCF1, RPL23A, MX1, DUSP1, SWAP70, CMPK2, MAFB, DAD1, COX17, PRF1, ARPC1A, NT5C3A, ABCF2-H2BK1, CCND2, COX7A2, ALAD, RPL35, RPL38, MACROH2A2, FYB1, PLEC, TAMALIN, LSM8, PRMT1, COX5B, ESYT1, RPIA, SYNE1, BPI, CD68, PARP10, FFAR2, CPNE1, CD274, RPL27A, MYO1D, PLD4, TFRC, GSN, EMP2, RPS11, ARPC2, RPL5, ROMO1, MR1, WBP4, RPL36, ZFP2, CD53, GTPBP4, CCL3, ICAM3, CHD3, B2M, EMC7, ARL5B, KGD4, DDRGK1, RPS15A, ID2, CD2, CD40, TOX2, EPOR, NFKB2, MGST3, CYBC1, FECH, TLN1, RAB11FIP1, LPXN, GLIPR1, CEBPA, UBA52, STAT3, RGS18, RHOG, PDIA3, BLNK, EEF1D, PSMD1, TUBB4A, STOM, ITGAX, IQGAP1, IRF8, ATP6V0C, MOV10, BCL11A, LGALS1, CHCHD4, SPTAN1, RPL23, FCRL5, BTNL3, EVI2A, PLAUR, KLF4, PKM, ZFP36L2, CDC25C, RPS17, ARG2, APMAP, NFIA, ATP5PF, LAMA2, CEACAM6, RPL37A, GSR, SLC29A1, NR4A3, CCL3L1, COX6A1, ASTL, ZNFX1, KRT8, FAM107B, NFKBIA, RPS28, PTPRC, CARD11, CD300LB, STX11, HK1, TSC22D3, SRI, FKBP5, ZAP70, FOS, EEF2, TNFAIP2, COX6B1, SEC61B, TSPO, IFI44L, PDPK1, PRDX5, EXD1, RPL29, TUBA1A, SOCS1, LSM6, SPTBN1, INPP5D, RNF213, SLC25A37, CALD1, IRF1, RTP2, GPR84, COX6C, ATP5F1C, NT5C2, RPL37, GBP1, RPL18A, FRK, TIMP2, SASH3, PLAT, CTSD, NOP58, IFI30, PABPC1, TKT, PLAC8L1, CD79B, HIGD1A, ATP5F1E, ATP1B1, WDR1, NCOA7, HABP4, PLAAT4, FTH1, DDX5, WBP2, MXD4, NDFIP1, CALM1, TXN, SLC25A40, XPO7, ANXA1, HSD17B14, ADK, RBX1, FAM47B, STAT1, PSMB6, TNIP1, KCNA3, CDH1, SERBP1, CD3E, IRF4, LCP1, MMP9, GSTP1, DOCK10, RTP3, PLPBP, FLNB, CHD1L, FYN, GPR141, COXFA4, PGK1, REL, MYL6, IL1B, CTSZ, G6PD, HERC5, ALPL, RAB11FIP3, CLEC17A, CCL24, SHISA4, RPS10, ST6GAL2, CD3D, PLIN2, NME2, CD22, CCR9, GPA33, FRRS1, ASTE1, RPL39, PRDX1, RPL36A, RPS26, DUSP16, CST3, EIF1, HELZ2, NR4A1, FBL, FCGR1A, PSAP, NUCLEOLIN, SIK1, STK17A, RPL31, ALAS1, LGALS9, MSN, LAP3, S100A1, RNF114, CCNDBP1, ZBTB16, IRF5, TAL1, TBC1D10A, SIGLEC1, IER3, CNPY3, P2RX5, GPX2, PPP1R10, SSR2, PDLIM5, NOL11, SLC6A6, CKB, CTSB, TUBA4A, PIGR, HMBS, KDM6B, PARVB, CCR7, DBNL, RPS29, H2AZ1, PIM1, ZC3H12A, SH2D7, CAPNS1, REX1BD, RIGI, RPS15, MCL1, ADAM8, TMEM258, C5AR1, GIMAP2, CHIA, CD83, RRM2, RAC2, ITM2B, GADD45A, TAGAP, SLC4A1, HLX, PLK2, CNDP2, ALOX5AP, MARCKSL1, CALR, TCF12, RGS21, MYH9, ADORA2A, STAT4, CTSH, CANX, TMEM14C, CYBB, IKZF3, PML, RPL3, LTB4R, LTA4H, NMRK2, MSRA, ABHD16A, PPOX, CFL2, TRIM65, ALOX5, CTSS, EIF3A, H2AX, GATA3, CSRNP1, SAMD9L, GIMAP4, LYG2, N4BP1, DRAM1, ATP5IF1, UBE2D2, MGST1, IFI27, TMOD4, NLRP12, ATP6V1G1, NUGGC, TNIP2, GSTM1, AHNAK, HDLBP, QPCT, HCLS1, DMTN, GRN, IL7R, F3, LGALS9C, CD9, NCF2, MAGOHB, ANP32B, REEP5, PLK3, NFIX, MIMS2, BLVRB, CLIC2, RPL4, PNO1, LCK, SEC61G, ANK1, GNG5, MPO, CTSC, CYP4F3, FRMPD1, MLKL, IFIT5, SIGLEC8, PPIB, TRIM25, CFD, NMT1, SPCS1, ARHGDIA, ACTN4, OLFM4, ISCU, INSIG2, FBP2, NADK, CD247, C1QA, RPS23, HSPA5, XDH, IL2RG, SH2D1A, GSDME, HBZ, TUBA1C, COXFA4L3, CXCL6, LGALS3BP, MMP13, NAMPT, BTN3A3, HPGD, SLC2A6, IRF2BP2, SHMT2, GABARAPL2, PRKCB, RPL28, TINCR, SSR4, RPLP1, POMP, FOSL2, HNRNPA1, GPR4, RARRES2, PFDN1, S100A4, RPS3, RPL27, BATF, DDX21, GLUD1, SPINK2, MPEG1, ADAM28, PTPN6, FERMT3, NLRC3, DUSP5, CNTF, LECT2, RPL6, RPL26, AK2, TAP1, ZFP36L1, SMDT1, TRIO, PTGR1, HCAR2, IER2, TACC3, MAX, TMEM271, UBB, GPR132, NOP56, CXCR1, METAP2, GATD3, URGCP, RPS21, RTN3, ATP5MJ, UROD, HSPA13, RPL7L1, CRYAB, CTSL, PHF6, COX8A, BTG1, GP1BB, GAPDHS, CST7, TNFAIP3, RBM38, PIM3, VAV3, APCS, NRXN1, TMEM53, SOCS3, TNFRSF10A, SNCG, GIMAP7, SOD1, RPL22, SEM1, IGSF6, MIGA2, CRIP1, SRRM2, RFESD, PES1, CALCOCO2, C1S, LBP, YWHAB, HLA-DPB1, CDKN1B, SH3BGRL3, PARP14, ETS2, CEBPE, POLH, MSL3, IFT172, PYGL, TMED9, COPE, FAT3, NDUFA1, CXCR4, JUNB, SACS, VDAC2, SLC16A3, ITGAL, COX7C, RPS6KA1, RPL7A, CYBA, HERC3, PRDX6, NPM1, PRXL2A, SDC4, TALDO1, ALAS2, NDUFB1, OSCP1, MMP25, NCF4, TMEM256, RPS18, ATF3, XAF1, RPL35A, GADD45B, SARS1, ARPC3, DDIT4, CAT, RTN4, PARP12, AIF1, CD84, EPB41, CSTB, CEBPB, CMKLR1, EIF4A2, CAPN1, FTSJ3, CALM3, GPI, DIAPH2, LARP1, PTK2B, DHX58, GRINA, UROS, RIDA, ATP5MG, RPL30, CD209, DKC1, GCA, ATP5MC3, IL9R, RGS1, RDH12, TBC1D2, DTNBP1, ANKK1, CORO1A, PRSS16, MAP4K1, ELOC, IL1R2, IFITM3, FAU, P2RY8, ARF5, RPL34, GMFG, TRIM21, RPS12, KLF2, UCP2, RPS27A, RPS24, HYPK, RNF151, CD79A, RPLP2, SNU13, VAT1, CA2, EIF2AK1, MT1X, KRT18, RHCG, HVCN1, GLRX5, CDC42, ANXA11, WDR43, CXCR3, RABGAP1L, SLC38A2, ACTB, RPS27, CMTM7, ADD3, FIBCD1, C1QL2, ATP5MF, C4BPA, MAG, DYNC1H1, GZMK, DAPL1, RPL24, HNRNPDL, RSAD2, SSR3, TAPBP, TXNIP, PLEKHF1, RNF19A, CD74, HCK, PTPN18, HSP90B1, RPL14, EIF5, H1-2, PRKCD, HLA-DPA1, EFHD2, RIPK2, SPI1, ANXA5, UBE2L3, CCL7, RHAG

Column: 12915_2025_2452_MOESM12_ESM.xlsx-Fig6b_Boxed_Heatmap_Gene_Lists-Unnamed_8
Genes (453): SLC25A22, KRT8, ARG2, SPTBN1, LTA4H, RGS1, YPEL5, NAMPT, CNBP, HLX, H1-2, SPTAN1, UCP2, EIF5, PLAUR, ZNFX1, CST3, KLF4, ATP5PB, GABARAPL2, HSPA13, AP2M1, RPL7, BTNL3, GLUD1, CAT, IFT172, SIGLEC1, IL1B, TMED9, TIMP2, ANXA11, IRF2BP2, NMI, ARL6IP1, GCA, GPR84, TMEM14C, PPIB, SH2D7, LAP3, NCOA4, PARP10, RPS3, PKM, RPL36, ATP5MG, DNAJA2, UBXN8, KRT18, NFKB2, UBB, LECT2, COX7B, CTSZ, MAP3K14, RNF19A, RPL39, MMP25, ATP5F1E, EIF1, ATP6V0C, SAT1, CEBPA, TRIM16, TXN, ITM2B, PTPRC, G6PD, DUSP1, RPLP0, NT5C2, CALM3, SPINK2, SEC61B, CXCR4, CKB, HSPA1L, TAMALIN, ADGRE5, NCF1, IRF8, CDKN1B, HNRNPA1, CRACDL, CA2, NMT1, RNF213, ATP5F1A, RHCG, ENO1, RSAD2, NT5C3A, SRGN, GAPDHS, ANK1, TPT1, XPO7, PLAC8L1, ANXA5, GATA3, HIGD1A, H2AZ2, C1QL2, PRSS16, SNRPG, ACTB, IRF4, MKNK2, CRIP1, CFL2, LSM6, TNFAIP2, RPL38, GIMAP2, CLEC10A, H3-3A, TSPO, CDH1, EMC7, ITGB2, GPR4, ARL5B, SOD1, GIMAP7, TSC22D3, PDPK1, MYH9, TAGLN, CALD1, TFRC, ATP5MJ, BTN3A3, PSME1, RPL37A, TINCR, SLC4A1, CAP1, DDX39A, HBZ, CNTF, GHITM, MTHFD2, PNO1, ADAM28, MMP13, DIAPH2, RIDA, OSCP1, HSPA8, SSR2, CYBA, KLF6, REX1BD, GRN, PFDN1, DDX5, PLK3, STIP1, MLKL, FRRS1, UBE2D2, ZC3H12A, COXFA4L3, ARPC3, CD83, P2RY8, PRDX1, SPCS1, ABHD16A, CD9, KDM6B, F3, YWHAB, NCKAP1L, STAT4, SPI1, H1-0, CCNL1, CALCOCO2, CCNDBP1, AIF1, ATP5F1B, ALOX5AP, PSMC2, GABARAP, TLN1, EIF3E, RTP2, DDRGK1, VDAC2, UBC, MGST3, SRSF6, UROS, C5AR1, DAPL1, CTSS, TAP1, OAZ1, ASTL, ANAPC16, ZFP36L1, PSAP, BLVRB, FTH1, MT1X, SERBP1, TAF12, PLEKHF1, IRF1, RARRES2, FRK, TNFAIP3, PML, CHD1L, UBA52, ADH5, TRIM25, GPR132, CD74, TBC1D2, C4BPA, MKI67, ALAS2, EIF4A2, MBNL1, NUGGC, ARHGAP45, IRF5, MAX, NACA, MR1, CSTB, PDE4B, NDUFB9, CCT3, LBP, DRAM1, RHOG, RPL34, PSMA5, FKBP1B, GSTP1, LSM8, GRINA, EIF3A, CD22, CSF3R, ATP1B1, DCTN6, SH3BGRL3, RAP1B, SLC25A37, DDX39B, RBM38, ATF4, PLAAT4, CREM, EIF3G, SLC25A3, RPL37, MSN, WNK1, SIGLEC8, WDR43, WBP2, EIF3L, SNU13, TKT, RGS18, H1-10, ATP5PD, RALB, ANXA1, FCGR1A, GTPBP4, RPL7A, STOM, DARS1, PIM3, SEC61G, BATF, TRIO, DOCK10, RPL36A, PAX5, IL7R, EWSR1, FLNB, CTSB, RNF10, RAC2, EIF3H, FAT3, LYG2, TACC3, PAIP2B, LARP1, ARPC1B, RTN3, CIRBP, RAB44, ATP6V1G1, WBP4, H2AZ1, CCL3L1, LPXN, KCNA3, RPS29, LAMA2, SIK1, SLC16A3, COX6A1, CLEC4E, NDUFB1, HNRNPDL, PRXL2A, PARP14, COX6B1, SRRM1, PLEC, NDFIP1, TAX1BP1, CSRNP1, IFI44L, ATP5MF, CYBB, LGALS9, CTSC, MX1, DHX58, CCL24, IFI27, ASTE1, SDCBP, CHCHD4, GMFG, YBX1, CALM1, AQP1, INPP5B, CD300LB, RPS13, PARP12, STAT1, G3BP2, CXCL6, C18orf32, CD53, CREG1, GSTM1, LYZ, ADAM8, METAP2, CCT2, TUBA1C, EIF1B, MGST1, SACS, CCT5, RPL29, EXD1, TMEM258, VAMP2, ZBTB16, RXRA, MCL1, SUGT1, NFE2L2, RPL30, NR4A3, AHNAK, RPS15, NR4A1, RFESD, TNIP2, CD40, NFIX, GPX2, FOSL2, IFIT5, MXI1, CAPNS1, GP1BB, CALR, TMEM205, SF3B1, CMKLR1, PIM1, COX6C, TMSB4X, EIF3M, CRYAB, IL9R, HMBS, COX7C, ADORA2A, RHAG, NLRC3, MMP9, DES, UBE2L3, RPL3, TAL1, TRIM21, RAB11FIP1, FERMT3, MDH2, EIF4B, EPOR, CLEC17A, ATF3, SLC6A6, ARHGDIA, EMP2, P2RX5, VAV3, NFKBIA, CFD, FKBP5, MPO, TALDO1, GNG5, CCL7, IER2, EEF2, CCT7, GBP1, EIF3I, CD274, BTF3, NFIA, HSP90AA1, SDC4, PTPN6, PDIA3, RGS21, TMEM50A, EIF2AK1, PPIA, KGD4, CCL3, NRXN1, XDH, PLAT, IFI30, IKZF3, OLFM4, ALAD, HELZ2, ATP5MC3, CEBPB

Column: 12915_2025_2452_MOESM12_ESM.xlsx-Figure_S3_L1_L2_L3_scRNAseq-Unnamed_8
Genes (409): RNF19B, ZNF583, TNFRSF1B, CARD11, ALDH1A2, BAG3, PTPN4, IL15RA, TRIM16, FKBP5, RIPK2, CRTC2, MAPK6, CYBB, HSPD1, HSPA8, PLA2G4A, NFKB2, CRISPLD2, CBX4, DNAJC15, PARP14, GIMAP7, TNFRSF10A, IL2RB, GOT2, DHX30, FAM219A, KEAP1, BLNK, PHLDB3, BTN1A1, TSPAN8, SAMD9, SAMD9L, RASAL2, HSPH1, RASA4, ARF4, JUN, MFF, DUSP5, AFG3L2, SH3PXD2B, TLR7, DESI1, NECTIN2, IL1B, CXCR1, KCNMB4, PTTG1IP, PARP4, DRC7, P2RX5, UBFD1, CCL24, CHCHD4, KCNN3, TYSND1, VCAM1, FMR1, COPB2, STAT1, IRF3, YBX2, CD209, FCRLA, TEF, RGS5, CHRDL2, G3BP1, HSPA9, TSKU, ZC3H12A, SEPTIN4, BCKDK, ETV4, TNF, WDR53, SQSTM1, PTGS2, SLC24A3, SIK1, HBZ, SAP130, IGF2R, DTX3L, URI1, CEBPD, GADD45A, NET1, IL6, USP2, TNS4, IRF8, GPR156, SLC25A33, ALDH4A1, SLC1A5, RRAS2, TAMM41, CCDC180, HSPA5, GZMA, ICAM5, UGP2, MAFK, HHLA2, NFE2L1, DNAJC6, CALCOCO2, KLHL23, TNFAIP2, PHLDB1, TAP2, PSMA2, THEM4, CYRIA, DNAJA1, IL12B, CARS1, TOP1, RER1, B3GNT2, NEK6, ATAD1, TOM1, SUFU, OGFR, TEKT4, PIM1, NFKBID, IFI44, PIGR, GPR84, KDM6B, PIM3, TMEM140, RARS1, PRELID1, PRR5, TECPR1, TRIM47, ZFAND2B, EEF1A1, RELB, PGBD4, BCL2L14, GCLM, IL6ST, MMP21, CYCS, AADAC, IRF2BP2, LECT2, CSF3, STK17A, ABI1, PYCARD, AHRR, SUGT1, JUND, FMNL3, TESC, LIPG, CYSTM1, HSD3B7, CD276, SAA1, RSPRY1, SDR42E1, IQGAP3, NAB1, CSF2RB, MAG, EIF4G1, ACYP1, PAPSS2, SLC2A1, MEFV, TAGAP, CXCL6, MIGA2, ZYG11A, TMCC3, ELL, ITGA5, HS3ST3B1, NAT1, MAVS, TAPBPL, BCL6, PSMB8, EOMES, NFKBIA, LGALS3BP, ADORA2A, C1QBP, TTN, SLC1A4, ZNF710, NR4A1, ABCF2, SGK3, IL37, TMPRSS6, C6orf136, DNAJC3, TANK, IGFBP6, C1QL2, LGALS9, TGM2, PSAT1, C9orf72, IL1R1, GPR146, SAT1, CCL20, EMC4, CD200, NINJ1, TPRA1, AXL, HCK, C5AR1, DUSP11, ZNF180, SLC7A11, RNF213, PANK1, CCR9, GSAP, VCP, CD7, IL21R, SARS1, MPV17L, XKR5, STAT3, CTH, EGR2, NMI, BTN2A1, SBNO2, ADCK1, ADAM28, TIMP2, TRIM39, RSAD2, RMP64, PSMD1, ARHGEF3, ITGA9, F3, MTHFD2, CFTR, BCL10, SKIL, ROBO1, CHAC1, ZNF568, TSPYL1, TRIM25, RALGDS, PLAT, ABCC4, IRGC, SEC61G, EIF5A2, TIMM44, PNP, P2RY8, SIGLEC1, PGAM5, PTGES, CLPX, FBXO36, CLEC4E, PLIN2, NR4A3, INPPL1, RBM12B, LIFR, SLC3A2, N4BP1, EFEMP2, PLCD4, IFITM3, ZNF214, RNF138, NLRC3, TXN, ARHGEF10L, UBE2L3, TRIB2, JAK1, ANXA2, SH3BP2, MYO1E, SEMA4A, DDIT3, CD40LG, PSD3, GRN, LDLRAP1, CXCR4, MCL1, CNN1, GNAO1, BMAL1, IL15, IGFLR1, HIGD1A, RRAD, IRAK1, ASTE1, LITAF, BHLHE40, PLA2G12A, COX7A2, DUSP1, DENND1B, FBXO7, ZNF79, PDE2A, SGMS2, CMTM7, EXOC4, PRDM1, NR0B2, NAMPT, TNKS, TRIM65, TPH1, TGM1, TNFAIP3, APEX1, TRAF2, PHLDB2, CLEC17A, TMPRSS13, HAMP, CTSV, IKZF4, TRIM27, C4B, MCAM, GIMAP4, PARP12, ABCF2-H2BK1, IL10RB, PWP2, TASL, EPHB2, BTBD10, TLR3, FCHO2, ALCAM, IGSF22, GADD45G, TNFRSF25, SLAMF8, IFI27, GFI1B, MMP14, PANX1, CLEC4M, GOLGA6L1, NUDT5, GBP1, SELENOS, SERTAD2, URGCP, CDKN1B, PABPC1, UBC, NOD2, TRIM58, ZNF544, MIDN, TMEM150A, NUAK2, PPHLN1, CCDC40, CD22, SETMAR, OMG, GNAI1, TEC, IRF4, GCLC, SOAT1, SPTLC2, HIVEP1, CH25H, UCK2, NUDT15, TP63, IFIT5, DUSP16, PHGDH, EGLN3, CD83, ATG4D, ENC1, NTNG2, MANF, ATG3
